Gene lists read by software from the paper's tables and supplementary files (Rummagene). Names were converted to human gene symbols, whatever the organism studied; row order is not kept.

Genes (878): A2M A4GALT ABCC5 ABHD14A ABHD14B ABLIM2 ABR ACAD11 ACADS ACRV1 ACSS1 ACTBL2 ACTR3C ACVR2B ADAM33 ADAMTS18 ADAP1 ADIRF ADORA2A ADRA1A ADRB3 AFF1 AIM2 AKAP13 AKAP8L AKR1B15 ALDH3B2 ALDH7A1 ALLC ALOX15 ALPL ANGPT2 ANK3 ANKAR ANKS1B ANP32D ANXA3 AOAH APOA4 APOC1 APOL3 ARAP3 ARFGEF2 ARHGAP24 ARHGDIB ARHGEF10 ARHGEF3 ARL6IP4 ARV1 ASAH2B ASAP1 ASCL2 ASPG ATAD3B ATAD3C ATF6 ATF7IP2 ATM ATP10A ATP13A2 ATP13A3 ATP2A3 ATP2B2 ATP2C2 ATP5MF ATP6V1C1 ATXN7 AUTS2 B4GALNT4 BAIAP3 BARHL1 BCAS4 BCL7C BEGAIN BICC1 BLCAP BNIP3 BOK BORCS7 BRAF BRD3OS BRME1 BST1 BUD31 C10orf53 C11orf21 C11orf97 C18orf21 C1orf115 C1orf50 C3orf18 C4orf50 C5orf22 C6orf89 C7orf25 CA12 CACNA1S CACNA2D3 CACNG1 CACNG4 CALD1 CALML6 CAMK2D CAPN2 CAPN9 CAPZA2 CASR CASZ1 CATSPERT CBFA2T3 CCDC14 CCDC198 CCDC66 CCND3 CCNL1 CCNP CCNT1 CCSAP CCT6A CCZ1 CCZ1B CD177 CD300LB CD36 CD9 CDH3 CDH7 CDK11B CDRT15 CELF5 CELSR1 CFAP221 CFAP46 CFAP68 CFTR CGNL1 CHCT1 CHLSN CHMP6 CHMP7 CHN2 CHRNA2 CHRNA5 CHST12 CHSY1 CLASRP CLCN7 CLCNKA CLCNKB CLDN12 CLEC3A CLEC4C CLN6 CLN8 CMSS1 CNGA1 CNGA4 CNTRL COA7 COL4A1 COMTD1 COPS7A COPS8 COPZ1 CORO2B COX19 COX4I2 COX7A1 COX7C COXFA4L3 CPLANE1 CPNE4 CPSF2 CR1L CRADD CRHBP CRISPLD2 CRX CRY2 CSGALNACT1 CSTF1 CTSD CTSF CTTN CUL5 CYB5B CYP1B1 CYP2C18 CYP51A1 DAW1 DCAF4 DCAKD DCK DDX11 DDX27 DDX47 DELE1 DENND3 DERA DGLUCY DHX16 DIPK1C DLGAP2 DNAAF5 DNAI4 DNAJB6 DNAL4 DNASE1L3 DNASE2 DNM3 DOC2A DOK5 DRC1 DSG2 DTD1 DTNB E2F3 EEF2KMT EFHB EGR3 EHD2 EHHADH EIF1 EIF4E2 ELFN1 ELK3 ELOVL4 ELP6 EMC2 EMP2 EP400 EPHA1 EPHA6 EPHA7 EPHA8 EPHB1 ERBB4 ERG ERGIC1 ERLIN2 ERVMER34-1 EZH2 FAM110A FAM135B FAM13A FAM177A1 FAM184A FAM24A FBLIM1 FBXO7 FCGR2A FCRL5 FCSK FDFT1 FETUB FGFR1 FGFR3 FHIP2B FIBCD1 FIP1L1 FNTB FRMD4A FSIP1 FSTL3 FYN GABARAPL1 GABBR1 GADD45A GALNS GALNT10 GALP GAPVD1 GATA4 GCNT4 GFOD1 GFUS GIMAP4 GIPC1 GJA10 GJB6 GJC1 GLCCI1 GLCE GLIS2 GLRX3 GNA13 GNAZ GNMT GPATCH1 GPER1 GPHN GPR139 GPR22 GPR88 GPRIN2 GPX6 GRID1 GRIN1 GRK1 GRPEL2 GRXCR2 GSAP GSTP1 GTF2A2 GTF2H2C GTSF1L GULP1 HADH HBM HCRTR1 HERC6 HEYL HIF1A HIPK4 HLA-DPA1 HLA-DRB1 HLA-E HLX HMBS HMGB1 HMX2 HNMT HORMAD1 HOXB1 HPSE HRAS HROB HSPA1L HSPB3 HTR2A HTRA3 HVCN1 IFI35 IFT122 IFT38 IFT46 IGF1R IKBKB IL12A IL17RA IL20RA IL21 INF2 INSIG1 IP6K1 IQCE IRAK2 ISCU ISLR2 ISOC2 IST1 ITGA8 ITGB4 ITPRIP ITSN2 JAKMIP3 JARID2 JPH3 KATNIP KAZN KCNAB2 KCNF1 KCNG2 KCNH3 KCNH5 KCNK1 KCNK9 KCNT2 KDM4A KDM4C KGD4 KIF16B KIF9 KLHL10 KLK7 KMT2D KNSTRN KPNA2 KPNA5 KRAS KRT35 KRTAP12-3 KRTAP13-1 KRTAP5-6 L1TD1 LAMC1 LARP1B LDHA LDLRAD3 LEKR1 LILRB1 LIMCH1 LIMS1 LMAN1L LMTK3 LPIN1 LRFN3 LRMDA LRP6 LRP8 LRRC10 LRRC27 LRRC47 LRRFIP1 LSP1 LUC7L LY6H LY6K LY9 LYPD5 MAD1L1 MADCAM1 MAJIN MAN1C1 MAP2K3 MAP3K7 MAP3K7CL MAP6D1 MARK2 MARVELD1 MBP MBTPS1 MCCC1 MCF2L MCTP2 MDC1 ME1 ME3 MECOM MED17 MEI1 MEIG1 MERTK METTL14 METTL25B MFSD1 MKKS MLPH MLXIPL MMP17 MMP24 MMP25 MOK MORC3 MRFAP1L2 MRGPRX4 MSL2 MSLN MSR1 MSRB1 MTFMT MTFP1 MTG1 MTHFD1L MUC12 MUC22 MUC5B MYADM MYO15B MYO3B MYO5A MYO5B MYOM3 N4BP3 NAALAD2 NAALADL2 NACA NANS NAP1L4 NAT1 NBPF1 NCAPG NCBP2AS2 NCK2 NCOR2 NCR2 NCR3 NDUFA12 NEGR1 NELL2 NENF NEO1 NES NEURL1B NEURL3 NFXL1 NKX1-2 NKX3-2 NMI NMU NOTCH4 NOTO NPHP1 NR4A2 NRARP NRDC NRG1 NRG3 NRXN2 NSD1 NSMCE2 NTNG1 OGN OLIG1 OPN1SW OPRD1 OR1G1 OR1S2 OR2V2 OR4A47 OR4D2 OR5AU1 OR6S1 OR9Q1 ORC1 OSBPL5 OSCAR OSGIN1 OTUB1 OTUD4 OTX1 P2RX6 PACC1 PANK2 PANX2 PAPSS2 PCDHA1 PCDHB14 PCSK6 PDE10A PDE11A PDE4A PDE4D PDE6A PDE6D PDE6G PDGFRL PEDS1 PER3 PGR PHGDH PHKB PHLPP2 PI4KA PIAS1 PIK3C3 PIK3IP1 PIPOX PITPNA PKIG PKP4 PLA2G4C PLAGL1 PLB1 PLCL2 PLCXD2 PLEKHG4 PLEKHS1 PLXNA2 PMF1 PMM1 PNMA1 PODXL2 POGZ POLG POMK POTEA POU2AF2 POU3F2 PPHLN1 PPIL2 PPP1R15B PPP1R35 PPP1R3E PPP1R3G PPP2R2C PRDM11 PRDM7 PRIMPOL PRKAG2 PRKAR1B PRKAR2B PRKCA PRKCZ PRKG1 PRLR PRMT2 PRSS16 PRSS27 PSG4 PSMB1 PSMD11 PSMD13 PSTK PTGIS PTK2 PTMA PTP4A3 PTPN3 PTPN5 PTPRJ PTPRN PUM2 PXDN QSOX2 R3HDM4 RAB5C RAD51AP1 RAD51B RAD54L RAET1G RAI1 RAP1GAP RASA3 RASL10A RAVER2 RBFOX3 RBM12 RBM17 RBMS1 RBMXL1 RBSN RC3H1 REX1BD RGL2 RGL4 RGS7BP RHBDD1 RHOH RHPN2 RMND5B RMP64 RNF14 RNF148 RNF212B RNF39 RNPEP ROPN1B RPA2 RPAP1 RPRML RPS16 RPS6KA2 RTN1 RTN2 SACK1A SACK1B SAMHD1 SARM1 SCAP SCARB1 SCARF2 SCHIP1 SCT SDHAF4 SDK1 SEC62 SEMA4B SEMA6A SERP2 SERPINA5 SERPINB6 SERTAD3 SF3A3 SH3BP4 SH3D19 SH3RF1 SHANK2 SHD SHFL SHH SLA2 SLC11A1 SLC12A4 SLC16A11 SLC16A12 SLC17A2 SLC22A31 SLC23A3 SLC25A48 SLC26A2 SLC27A6 SLC30A10 SLC38A12 SLC44A5 SLC47A1 SLC61A1 SLC67A1 SLC6A1 SLC8B1 SLFN13 SLFN5 SMAD3 SMARCAL1 SMCO4 SMIM13 SMIM17 SMN2 SMTN SMYD3 SMYD4 SNAPC2 SNN SNX18 SORBS1 SORCS2 SORCS3 SPACA1 SPACA6 SPAG17 SPAG6 SPART SPATA20 SPC24 SPDL1 SPG7 SPICE1 SPINK2 SPINT2 SPOCK1 SPRED3 SQSTM1 SRRM1 SSX2IP ST3GAL1 ST6GAL1 STAU2 STEAP1 STEAP1B STK24 STK32C STMP1 STX12 SULT6B1 SUPT3H SYNDIG1L SYNGR1 SYT16 SYT8 TAF1B TAF2 TAS1R2 TBC1D1 TBC1D14 TBX3 TBX4 TCF3 TDO2 TEAD1 TENM4 TERB2 THRSP THSD7B TICAM1 TIGAR TIMM8B TJP1 TLL2 TLR5 TM6SF1 TMCC2 TMED9 TMEM128 TMEM201 TMEM204 TMEM213 TMEM245 TMEM40 TMEM72 TMEM91 TMEM98 TMOD2 TMTC1 TMX1 TNFRSF10D TNRC18 TNXB TPCN1 TPSAB1 TPST2 TRAF5 TRAK1 TRAPPC6A TRIM14 TRIM2 TRIM26 TRIM31 TRIM35 TRIOBP TRPM6 TSEN2 TSPAN5 TSPO TSTD2 TTC22 TTC27 TTLL11 TUBB4A TUBB6 TUBB8B TUBGCP3 UBAC1 UBE3B UCK2 UGT8 UIMC1 ULBP2 UMOD UNC13A UNC5A UPP1 UQCRH USB1 USP10 USP20 USP29 USP38 USP42 USP45 USP7 UVSSA VARS1 VIPR2 VPS13D VPS37D VPS8 VWA2 VWA5B1 VWA5B2 WDR19 WDR24 WDR37 WDR46 WDR59 WLS WWP2 WWTR1 YEATS4 YTHDC2 YWHAE ZBTB38 ZC3H4 ZC3HAV1L ZCCHC24 ZDHHC14 ZFP37 ZFP42 ZMAT2 ZMAT4 ZNF107 ZNF114 ZNF211 ZNF233 ZNF256 ZNF266 ZNF268 ZNF311 ZNF334 ZNF384 ZNF385D ZNF396 ZNF426 ZNF469 ZNF544 ZNF554 ZNF562 ZNF605 ZNF606 ZNF681 ZNF775 ZNF782 ZNF827 ZNF83 ZNF846 ZPBP ZSCAN1 ZSCAN31 ZSCAN5B
Column: 43587_2024_757_MOESM5_ESM.xlsx-InvididualCpG_human_blood-geneId

Paper: PMC11839465
